Gene lists read by software from the paper's tables and supplementary files (Rummagene). Names were converted to human gene symbols, whatever the organism studied; row order is not kept.

Genes (8): F9, F8, F10, F3, F2, ATP5PF, F5, F7
Column: biomimetics-09-00717.nxml-Table_2-Function; biomimetics-09-00717.nxml-Table_4-Function; biomimetics-09-00717.nxml-Table_5-Function; biomimetics-09-00717.nxml-Table_6-Function

Paper: PMC11591823
